Paper: PMC11098521 (part 1 of 4)
Gene lists read by software from the paper's tables and supplementary files (Rummagene). Names were converted to human gene symbols, whatever the organism studied; row order is not kept.

Column: pone.0300740.s003.xlsx-S5_Table-S5_Table_1030_unique_pleiotropic_genes_identified_in_hypertension-associated_groups
Genes (992): AARS2, ABCA13, ABCB1, ABCB6, ACAD9, ACADM, ACOXL, ACP1, ACP6, ACTN2, ACTR8, ACVR2A, ADAMTS6, ADCY1, ADGRB3, ADGRL2, ADGRL3, ADGRL4, ADIPOR1, AFF1, AFG2A, AGA, AGR2, AGR3, AHCYL2, AHR, AK5, AKIRIN2, AKNAD1, AKR1A1, AKR1B1, AKR1B10, AKR1B15, ALDH1L1, ALDH8A1, ALKAL2, ALPK1, ALS2CL, AMD1, AMZ1, ANGPTL1, ANK2, ANKAR, ANKRD23, ANKRD39, ANKZF1, ANXA4, ANXA9, AOX1, AP4M1, APC, APOBEC4, ARB2A, ARF5, ARHGAP24, ARHGAP26, ARHGAP30, ARHGEF35, ARHGEF38, ARL15, ARL5A, ARL6IP6, ARMC10, ARMC2, ARPC5, ARSJ, ASL, ASNS, ASNSD1, ASPM, ATF6, ATG4C, ATG9A, ATOX1, ATP10D, ATP1B1, AUTS2, AVL9, B3GALT1, B3GNT7, BBS9, BCAR3, BCL7B, BEND4, BLTP3A, BMP3, BNIPL, BRINP3, BSND, BYSL, C1orf52, C1orf53, C1orf54, C1orf56, C3orf70, C4BPB, C4orf36, C4orf54, C6orf163, CACNA1E, CACNA2D3, CACNB4, CADM2, CALN1, CAMK2D, CAMKMT, CAMTA1, CANX, CARMIL1, CASR, CAST, CAV2, CBX3, CCDC148, CCDC149, CCDC17, CCDC28B, CCDC85A, CCDC88A, CCNC, CCNL1, CCNO, CCR6, CCSER1, CD46, CD55, CD83, CDC20B, CDC42BPA, CDC42SE1, CDC73, CDH12, CDK13, CDKN1A, CENPK, CENPS, CEP350, CEP43, CEP85L, CFAP210, CFAP299, CFAP44, CFAP69, CFAP92, CHDH, CHL1, CHN2, CHRM3, CHST2, CIAO1, CIMIP5, CLASP1, CLCC1, CLDN12, CLGN, CLHC1, CLIC4, CLIC5, CMPK1, CMSS1, CNGA1, CNNM3, CNNM4, CNPY4, CNST, CNTN2, CNTN3, CNTN4, CNTN6, CNTNAP2, CNTNAP5, COBL, COBLL1, COL10A1, COL24A1, COL8A1, COL8A2, COQ8A, CORIN, CPED1, CPNE4, CPNE5, CRB1, CREB1, CRIM1, CRPPA, CRYZ, CSNK1G3, CTBP1, CTNND2, CTSS, CUX1, CX3CR1, CYTIP, DAAM2, DAP, DAZL, DBF4, DBN1, DCDC2B, DCLK2, DCP2, DENND11, DENND1B, DFFA, DGKB, DGKQ, DHX29, DHX9, DISC1, DLEC1, DNAH14, DNAH5, DNAH6, DNAH8, DNAJB2, DNAJC6, DNALI1, DNTTIP2, DOCK10, DOCK2, DOCK7, DOK3, DOP1A, DPP6, DPYD, DRC5, DRD3, DSTYK, DTL, DUSP10, DYNC2I1, DYNLT1, DYTN, ECM1, ECT2, EDEM3, EEPD1, EFHB, EGLN1, EHHADH, ELF2, ELFN1, ELOVL5, EMB, EMCN, ENAH, ENPP4, ENPP5, EPB41L4A, EPHA10, EPHA6, EPHB1, EPM2A, ERAP1, ERAP2, ERC2, ERICH2, ERV3-1, ETAA1, EVA1B, EXOC2, EXOC8, F11R, F3, FAAH, FAHD2B, FAM110C, FAM135A, FAM178B, FAM184B, FAM185A, FAM228A, FAM228B, FAM8A1, FAM90A26, FANCE, FARP2, FARS2, FARSB, FASTKD1, FAT2, FAT4, FBN2, FBXL13, FBXL2, FBXL7, FBXO30, FCHO2, FGA, FGB, FGF1, FGF12, FGF2, FGF5, FGFR4, FGFRL1, FGG, FGR, FHIP1A, FHIT, FHL3, FIGN, FILIP1, FILIP1L, FIP1L1, FIRRM, FKBP1B, FMNL2, FMO1, FMO4, FNBP1L, FNDC1, FOXD2, FOXD3, FOXE3, FPGT, FRAS1, FRMD4B, FRS3, FRZB, FSCN3, FUBP1, FZD7, G3BP1, GABPB2, GABRA2, GABRB2, GABRG1, GABRG2, GAD1, GADD45A, GAK, GAL3ST4, GALNT13, GALNT14, GALNT17, GATB, GCC1, GCC2, GCLM, GDNF, GFM1, GJA1, GLB1L, GLIS1, GLRA1, GLRX2, GMCL1, GMDS, GNA12, GNG4, GNL2, GNPAT, GNPDA2, GORASP2, GPBP1L1, GPC2, GPR37, GPR63, GPR78, GPSM2, GPX8, GRID2, GRK6, GRK7, GRM1, GRM3, GRM8, GTF3C6, GTPBP10, GTPBP8, GUF1, GULP1, GUSB, GZMA, H2BC1, HDAC2, HEATR1, HECW1, HFM1, HK2, HMGCLL1, HMGN4, HNRNPH1, HPCAL4, HRNR, HS2ST1, HS3ST1, HSD17B13, HSD17B4, HTR1B, IBSP, IDUA, IFRD1, IGF2R, IL15, IL17RB, ILRUN, IMP4, INPP4B, INTS7, IQCB1, IQCC, IQUB, ISOC1, ITGA1, ITGA6, ITSN2, IYD, JMJD4, KALRN, KAT2B, KBTBD8, KCNAB1, KCND2, KCNH1, KCNIP4, KCNK1, KCNS3, KCTD18, KCTD3, KCTD7, KCTD8, KDR, KIAA0040, KIAA0319L, KIAA2012, KIDINS220, KIF1B, KIF6, KIF9, KIRREL1, KLF7, KLHL12, KLHL27, KLHL31, KLHL8, KPNA6, LAD1, LAMC1, LAMC2, LAMTOR4, LAP3, LARP7, LARS1, LDB2, LGALS8, LGR6, LHFPL3, LIMS1, LINGO4, LMAN2L, LMBRD2, LMO4, LNPEP, LNX1, LORICRIN, LPP, LRAT, LRATD1, LRBA, LRGUK, LRP11, LRRC1, LRRC17, LRRC4, LRRC7, LRRIQ3, LRRTM4, LSAMP, LSM10, LSM5, LTBP1, LURAP1, LYPD6B, LYSMD1, MACF1, MAD1L1, MAEA, MAGI2, MAML1, MAN1A2, MANEA, MAP2, MAP3K1, MAP3K13, MAP7D1, MAPK10, MAPK13, MAPK14, MARCHF3, MASP2, MAST2, MBNL1, MBOAT1, MCC, MCIDAS, MCM6, MCM7, MDH1, MDH1B, ME1, MEAF6, MECOM, MED28, MEGF10, MEMO1, MEPCE, MEPE, METTL5, MFSD1, MFSD2B, MGAM, MGAM2, MGARP, MIER3, MINDY1, MLF1, MLIP, MLLT11, MLXIPL, MMACHC, MME, MMS22L, MOBP, MORC1, MRM2, MROH7, MRPS14, MRPS22, MRPS9, MSH3, MSH4, MTIF2, MTO1, MTREX, MTTP, MUTYH, MYO1B, MYO3B, MYO6, NAALADL2, NADK2, NAPEPLD, NASP, NBEAL2, NCAPG2, NCDN, NCEH1, NDUFA5, NDUFC1, NECTIN3, NEUROG2, NEXN, NFASC, NFE2L3, NFIA, NFXL1, NIPAL1, NIPBL, NIT2, NKX3-2, NLGN1, NLN, NLRC4, NPL, NR2F1, NREP, NRXN1, NSUN4, NUCLEOLIN, NUDT1, NUDT6, NUP43, NYAP1, NYAP2, OBSCN, OCM2, ODAM, ODR4, OLFML2B, OLFML3, OR11A1, OR2B11, OR2H1, ORC3, OTX1, PAPOLG, PARD3B, PARP1, PARP8, PAX3, PCLO, PDC, PDE11A, PDE1A, PDE7B, PDGFC, PDK1, PDZK1IP1, PELO, PEX14, PEX5L, PGBD1, PGD, PGM3, PGRMC2, PHF14, PHOSPHO2, PIGK, PIK3R3, PIKFYVE, PILRA, PILRB, PKD2, PKHD1, PKP4, PLCH1, PLCL1, PLD1, PLEKHO1, PLPP1, PLPPR5, PLSCR1, PLSCR2, PMS1, POLR2J, POLR2J2, POM121, POMGNT1, PON1, PON2, POU6F2, PPARG, PPARGC1B, PPIE, PPIG, PPM1L, PPP1R9A, PPWD1, PRDX1, PRDX6, PRELID2, PREPL, PRIM2, PRKACB, PRPF40A, PRR16, PRR7, PRRC2C, PRUNE1, PSEN2, PTN, PTPN13, PTPN18, PTPN7, PTPRK, PTPRN, PTX3, PUS10, PVRIG, QRFPR, RAB28, RAB33B, RAB44, RAB6C, RAB7A, RABGAP1L, RABGEF1, RABGGTB, RABIF, RAET1E, RAET1G, RALA, RALGPS2, RANBP2, RANBP3L, RAP1GDS1, RAPGEF2, RAPGEF4, RARRES1, RARS2, RASA1, RASA2, RASA4, RASA4B, RASGEF1B, RBBP5, RBM27, REEP5, REL, RESP18, RGL1, RGMB, RGPD4, RHBDD1, RMP64, RNF130, RNF150, RNF212, RNF217, RNF7, RO60, ROBO2, ROCK2, ROPN1B, ROR1, RPA2, RPF2, RPL9, RPN1, RPRD2, RPS10, RPS27A, RPS3A, RPSA, RSBN1L, RSPO1, RSRC1, RTN4, RTP4, RUFY1, RUNDC3B, RYR2, S100A10, SCAND3, SCGN, SCOC, SCRN1, SCYL3, SDHAF4, SDK1, SELENOF, SELENOK, SELL, SEMA3A, SEMA6C, SENP6, SENP7, SERAC1, SERPINC1, SETD2, SETD7, SETD9, SF3B1, SF3B6, SGCE, SGO2, SGTB, SH3D19, SH3TC2, SH3YL1, SHCBP1L, SHLD3, SHOX2, SHPRH, SIDT1, SIPA1L2, SKI, SKP2, SLC17A3, SLC17A4, SLC17A5, SLC22A1, SLC22A14, SLC25A36, SLC25A38, SLC25A40, SLC25A46, SLC26A1, SLC26A8, SLC27A6, SLC30A6, SLC35A1, SLC35B3, SLC35G2, SLC36A1, SLC36A2, SLC37A3, SLC38A11, SLC44A5, SLC4A4, SLC66A3, SLC6A11, SLCO4C1, SLIT3, SMAD1, SMG7, SMIM14, SMIM30, SMPD4, SMYD3, SND1, SNIP1, SNRNP27, SNRPC, SNX10, SNX18, SNX7, SP5, SPACDR, SPAST, SPATA17, SPDYE2, SPDYE3, SPHKAP, SPICE1, SPOCK1, SPOCK3, SPON2, SPOPL, SPP1, SPRTN, SREK1IP1, SRP19, SRRM3, SSB, SSBP3, ST6GAL2, ST6GALNAC3, STAG3, STEAP1, STEAP2, STIL, STK10, STK16, STK39, STK40, STPG2, STRIP2, STUM, SUB1, SUCLG2, SUMF1, SUMO4, SUPT3H, SYNE1, SYNJ2, SYTL1, TAB2, TAF11, TAF6, TAFA1, TAL1, TATDN2, TBC1D23, TBCA, TDRD5, TEC, TENM2, TENT5C, TES, TESK2, TFAP2E, TFB2M, TFEB, TFEC, TGFBR2, THEM4, THEM5, THG1L, THRAP3, THSD7B, THUMPD2, TIPARP, TLK1, TMED5, TMEM151B, TMEM174, TMEM178A, TMEM229A, TMEM232, TMEM243, TMEM69, TMEM81, TMF1, TNFAIP6, TNFAIP8, TNIP1, TNN, TNNI3K, TNNT2, TOR1AIP1, TOR1AIP2, TP53I3, TP63, TPBG, TPK1, TPST1, TRAPPC13, TRAPPC3, TREM1, TREML4, TRIM23, TRIM27, TRIM38, TRIM4, TRIM50, TRMT10A, TRMT11, TRNP1, TSC22D4, TSPAN12, TSPAN13, TSPAN5, TSSK3, TSTD1, TTC22, TTC4, TTLL7, TUBA3E, TUBA4A, TULP4, TXK, TXLNA, TYW1, TYW3, U2SURP, UBE2E3, UBE2K, UBE3D, UCHL5, UGDH, UGP2, UGT1A1, UGT1A10, UGT1A4, UGT1A6, UGT1A7, UGT1A9, UGT2A3, ULK4, UPK3BL1, UROD, USF1, USH2A, USP38, USP46, UVSSA, VEPH1, VGLL2, VKORC1L1, VMA22, VPS13D, VPS37D, VPS8, VWDE, WARS2, WASF2, WASL, WDPCP, WDR47, WDR49, WDR70, WDTC1, WNT5A, WWTR1, XDH, XIRP2, XYLB, YIPF4, YIPF7, YTHDC2, ZBBX, ZC3H12A, ZC3H12D, ZCWPW1, ZFYVE16, ZGRF1, ZKSCAN3, ZKSCAN4, ZNF107, ZNF138, ZNF165, ZNF273, ZNF311, ZNF679, ZNF716, ZNF736, ZNF804B, ZNF92, ZNHIT6, ZSCAN12, ZSCAN16, ZSCAN21, ZSCAN23, ZSCAN31, ZSCAN9, ZXDC, ZYX, ZZZ3

Column: pone.0300740.s003.xlsx-S5_Table-Unnamed_1
Genes (994): AARS2, ABCA13, ABCB1, ABCB6, ACAD9, ACADM, ACOXL, ACP1, ACP6, ACTN2, ACTR8, ACVR2A, ADAMTS6, ADCY1, ADGRB3, ADGRL2, ADGRL3, ADGRL4, ADIPOR1, AFF1, AFG2A, AGA, AGR2, AGR3, AHCYL2, AHR, AK5, AKIRIN2, AKNAD1, AKR1A1, AKR1B1, AKR1B10, AKR1B15, ALDH1L1, ALDH8A1, ALKAL2, ALPK1, ALS2CL, AMD1, AMZ1, ANGPTL1, ANK2, ANKAR, ANKRD23, ANKRD39, ANKZF1, ANXA4, ANXA9, AOX1, AP4M1, APC, APOBEC4, ARB2A, AREG, ARF5, ARHGAP24, ARHGAP26, ARHGAP30, ARHGEF35, ARHGEF38, ARL15, ARL5A, ARL6IP6, ARMC10, ARMC2, ARPC5, ARSJ, ASL, ASNS, ASNSD1, ASPM, ATF6, ATG4C, ATG9A, ATOX1, ATP10D, ATP1B1, AUTS2, AVL9, B3GALT1, B3GNT7, BBS9, BCAR3, BCL7B, BEND4, BLTP3A, BMP3, BNIPL, BRINP3, BSND, BTBD8, BYSL, C1orf52, C1orf53, C1orf54, C1orf56, C3orf70, C4BPB, C4orf36, C6orf163, CACNA1E, CACNA2D3, CACNB4, CADM2, CALN1, CAMK2D, CAMKMT, CAMTA1, CANX, CARMIL1, CASR, CAST, CAV2, CBX3, CCDC148, CCDC149, CCDC17, CCDC28B, CCDC39, CCDC85A, CCDC88A, CCNC, CCNL1, CCNO, CCR6, CCSER1, CD46, CD55, CD83, CDC20B, CDC42BPA, CDC42SE1, CDC73, CDH12, CDK13, CDKN1A, CENPK, CEP350, CEP43, CEP85L, CFAP210, CFAP299, CFAP44, CFAP69, CFAP92, CHDH, CHL1, CHN2, CHRM3, CHST2, CIAO1, CIMIP5, CLASP1, CLCC1, CLDN12, CLGN, CLHC1, CLIC4, CLIC5, CMPK1, CMSS1, CNGA1, CNNM3, CNNM4, CNPY4, CNST, CNTN2, CNTN3, CNTN4, CNTN6, CNTNAP2, CNTNAP5, COBL, COBLL1, COL10A1, COL24A1, COL8A1, COL8A2, COQ8A, CORIN, CPED1, CPNE4, CPNE5, CRB1, CREB1, CRIM1, CRPPA, CRYZ, CSNK1G3, CTBP1, CTNND2, CTSS, CUX1, CX3CR1, CYTIP, DAAM2, DAP, DAZL, DBF4, DBN1, DCDC2B, DCLK2, DCP2, DENND11, DENND1B, DFFA, DGKB, DGKQ, DHX29, DHX9, DISC1, DLEC1, DNAH14, DNAH5, DNAH6, DNAH8, DNAJB2, DNAJC6, DNALI1, DNTTIP2, DOCK10, DOCK2, DOCK7, DOK3, DOP1A, DPP6, DPYD, DRC5, DRD3, DSTYK, DTL, DUSP10, DYNC2I1, DYNLT1, DYTN, ECM1, ECT2, EDEM3, EEPD1, EFHB, EGLN1, EHHADH, ELF2, ELFN1, ELOVL5, EMB, EMCN, ENAH, ENPP4, ENPP5, EPB41L4A, EPHA10, EPHA6, EPHB1, EPM2A, ERAP1, ERAP2, ERC2, ERICH2, ERV3-1, ETAA1, EVA1B, EXOC2, EXOC8, F11R, F3, FAAH, FAHD2B, FAM110C, FAM135A, FAM178B, FAM184B, FAM185A, FAM228A, FAM228B, FAM8A1, FAM90A26, FANCE, FARP2, FARS2, FARSB, FASTKD1, FAT2, FAT4, FBN2, FBXL13, FBXL2, FBXL7, FBXO30, FCHO2, FGA, FGB, FGF1, FGF12, FGF2, FGF5, FGFR4, FGFRL1, FGG, FGR, FHIP1A, FHIT, FHL3, FIGN, FILIP1, FILIP1L, FIP1L1, FIRRM, FKBP1B, FMNL2, FMO1, FMO4, FNBP1L, FNDC1, FOXD2, FOXD3, FOXE3, FPGT, FRAS1, FRMD4B, FRS3, FRZB, FSCN3, FUBP1, FZD7, G3BP1, GABPB2, GABRA2, GABRB2, GABRG1, GABRG2, GAD1, GADD45A, GAK, GAL3ST4, GALNT13, GALNT14, GALNT17, GATB, GCC1, GCC2, GCLM, GDNF, GFM1, GJA1, GLB1L, GLIS1, GLRA1, GLRX2, GMCL1, GMDS, GNA12, GNG4, GNL2, GNPAT, GNPDA2, GORASP2, GPBP1L1, GPC2, GPR37, GPR63, GPR78, GPSM2, GPX8, GRID2, GRK6, GRK7, GRM1, GRM3, GRM8, GTF3C6, GTPBP10, GTPBP8, GUF1, GULP1, GUSB, GZMA, H2BC1, HDAC2, HEATR1, HECW1, HFM1, HK2, HMGCLL1, HMGN4, HNRNPH1, HPCAL4, HRNR, HS2ST1, HS3ST1, HSD17B13, HSD17B4, HTR1B, IBSP, IDUA, IFRD1, IGF2R, IL15, IL17RB, ILRUN, IMP4, INPP4B, INTS7, IQCB1, IQCC, IQUB, ISOC1, ITGA1, ITGA6, ITSN2, IYD, JMJD4, KALRN, KAT2B, KBTBD8, KCNAB1, KCND2, KCNH1, KCNIP4, KCNK1, KCNS3, KCTD18, KCTD3, KCTD7, KCTD8, KDR, KIAA0040, KIAA0319L, KIDINS220, KIF1B, KIF6, KIF9, KIRREL1, KLF7, KLHL12, KLHL23, KLHL27, KLHL31, KLHL8, KPNA6, LAD1, LAMC1, LAMC2, LAMTOR4, LAP3, LARP7, LARS1, LDB2, LGALS8, LGR6, LHFPL3, LIMS1, LINGO4, LMAN2L, LMBRD2, LMO4, LNPEP, LNX1, LPP, LRAT, LRATD1, LRBA, LRGUK, LRP11, LRRC1, LRRC17, LRRC4, LRRC7, LRRIQ3, LRRTM4, LSAMP, LSM10, LSM5, LTBP1, LURAP1, LYPD6B, LYSMD1, MACF1, MAD1L1, MAEA, MAGI2, MAML1, MAN1A2, MANEA, MAP2, MAP3K1, MAP3K13, MAP7D1, MAPK10, MAPK13, MAPK14, MASP2, MAST2, MBNL1, MBOAT1, MCC, MCIDAS, MCM6, MCM7, MDH1, MDH1B, ME1, MEAF6, MECOM, MED28, MEGF10, MEMO1, MEPCE, MEPE, METTL5, MFSD1, MFSD2B, MGAM, MGARP, MIER3, MINDY1, MLF1, MLIP, MLLT11, MLXIPL, MMACHC, MME, MMS22L, MOBP, MORC1, MRM2, MROH7, MRPS14, MRPS22, MRPS9, MSH3, MSH4, MTIF2, MTO1, MTREX, MTTP, MUTYH, MYO1B, MYO3B, MYO6, NAALADL2, NADK2, NAPEPLD, NASP, NBEAL2, NCAPG2, NCDN, NCEH1, NDUFA5, NDUFC1, NECTIN3, NEUROG2, NEXN, NFASC, NFE2L3, NFIA, NFXL1, NIPAL1, NIPBL, NIT2, NKX3-2, NLGN1, NLN, NLRC4, NPL, NR2F1, NREP, NRXN1, NSUN4, NUCLEOLIN, NUDT1, NUDT6, NUP43, NYAP1, NYAP2, OBSCN, OCM2, ODAM, ODR4, OLFML2B, OLFML3, OR11A1, OR2B11, OR2H1, ORC3, OTX1, PAPOLG, PARD3B, PARP1, PARP8, PAX3, PCLO, PDC, PDE11A, PDE1A, PDE7B, PDGFC, PDK1, PDZK1IP1, PELO, PEX14, PEX5L, PGBD1, PGD, PGM3, PGRMC2, PHF14, PHOSPHO2, PIGK, PIK3R3, PIKFYVE, PILRA, PILRB, PKD2, PKHD1, PKP4, PLCH1, PLCL1, PLD1, PLEKHO1, PLPP1, PLPPR5, PLSCR1, PLSCR2, PMS1, POLR2J, POLR2J2, POM121, POMGNT1, PON1, PON2, POU6F2, PPARG, PPARGC1B, PPIE, PPIG, PPM1L, PPP1R9A, PPWD1, PRDX1, PRDX6, PRELID2, PREPL, PRICKLE4, PRIM2, PRKACB, PRPF40A, PRR16, PRR7, PRRC2C, PRUNE1, PSEN2, PTN, PTPN13, PTPN18, PTPN7, PTPRK, PTPRN, PTX3, PUS10, PVRIG, QRFPR, RAB28, RAB33B, RAB44, RAB6C, RAB7A, RABGAP1L, RABGEF1, RABGGTB, RABIF, RAET1E, RAET1G, RALA, RALGPS2, RANBP2, RANBP3L, RAP1GDS1, RAPGEF2, RAPGEF4, RARRES1, RARS2, RASA1, RASA2, RASA4, RASA4B, RASGEF1B, RBBP5, RBM27, REEP5, REL, RESP18, RGL1, RGMB, RGPD4, RHBDD1, RMP64, RNF130, RNF150, RNF212, RNF217, RNF7, RO60, ROBO2, ROCK2, ROPN1B, ROR1, RPA2, RPF2, RPL9, RPN1, RPRD2, RPS10, RPS27A, RPS3A, RPSA, RSBN1L, RSPO1, RSRC1, RTN4, RTP4, RUFY1, RUNDC3B, RYR2, S100A10, SCAND3, SCGN, SCNM1, SCOC, SCRN1, SCYL3, SDHAF4, SDK1, SELENOK, SELL, SEMA3A, SEMA6C, SENP6, SENP7, SERAC1, SERPINC1, SETD2, SETD7, SETD9, SF3B1, SF3B6, SGCE, SGO2, SGTB, SH3D19, SH3TC2, SH3YL1, SHCBP1L, SHLD3, SHOX2, SHPRH, SIDT1, SIPA1L2, SKI, SKP2, SLC17A3, SLC17A4, SLC17A5, SLC22A1, SLC22A14, SLC25A36, SLC25A38, SLC25A40, SLC25A46, SLC26A1, SLC26A8, SLC27A6, SLC30A6, SLC35A1, SLC35B3, SLC35G2, SLC36A1, SLC36A2, SLC37A3, SLC38A11, SLC44A5, SLC4A4, SLC66A3, SLC6A11, SLCO4C1, SLIT3, SMAD1, SMG7, SMIM14, SMIM30, SMPD4, SMYD3, SND1, SNIP1, SNRNP27, SNRPC, SNX10, SNX18, SNX7, SP5, SPACDR, SPAST, SPATA17, SPDYE2, SPDYE3, SPHKAP, SPICE1, SPOCK1, SPOCK3, SPON2, SPOPL, SPP1, SPRTN, SREK1IP1, SRGAP2, SRP19, SRRM3, SSB, SSBP3, ST6GAL2, ST6GALNAC3, STAG3, STEAP1, STEAP2, STIL, STK10, STK16, STK39, STK40, STPG2, STRIP2, STUM, SUB1, SUCLG2, SUMF1, SUMO4, SUPT3H, SYNE1, SYNJ2, SYTL1, TAB2, TAF11, TAF6, TAFA1, TAL1, TATDN2, TBC1D23, TBCA, TDRD5, TEC, TENM2, TENT5C, TES, TESK2, TFAP2E, TFB2M, TFEB, TFEC, TGFBR2, THEM4, THEM5, THG1L, THRAP3, THSD7B, THUMPD2, TIPARP, TLK1, TMED5, TMEM151B, TMEM174, TMEM178A, TMEM229A, TMEM232, TMEM243, TMEM69, TMEM81, TMF1, TNFAIP6, TNFAIP8, TNIP1, TNN, TNNI3K, TNNT2, TOR1AIP1, TOR1AIP2, TP53I3, TP63, TPBG, TPK1, TPST1, TRAPPC13, TRAPPC3, TREM1, TREML4, TRIM23, TRIM27, TRIM38, TRIM4, TRIM50, TRMT10A, TRMT11, TRNP1, TSC22D4, TSPAN12, TSPAN13, TSPAN5, TSSK3, TSTD1, TTC22, TTC4, TTLL7, TUBA3E, TUBA4A, TULP4, TXK, TXLNA, TYW1, TYW3, U2SURP, UBE2E3, UBE2K, UBE3D, UCHL5, UGDH, UGP2, UGT1A10, UGT1A4, UGT1A5, UGT1A6, UGT1A7, UGT1A8, UGT1A9, UGT2A3, ULK4, UPK3BL1, UROD, USF1, USH2A, USP38, USP46, UVSSA, VEPH1, VGLL2, VKORC1L1, VMA22, VPS13D, VPS37D, VPS8, VWDE, WARS2, WASF2, WASL, WDPCP, WDR47, WDR49, WDR70, WDTC1, WNT5A, WWTR1, XDH, XIRP2, XYLB, YIPF4, YIPF7, YTHDC2, ZBBX, ZC3H12A, ZC3H12D, ZCWPW1, ZFYVE16, ZGRF1, ZKSCAN3, ZKSCAN4, ZNF107, ZNF117, ZNF138, ZNF165, ZNF273, ZNF311, ZNF679, ZNF716, ZNF736, ZNF804B, ZNF92, ZNHIT6, ZSCAN12, ZSCAN16, ZSCAN21, ZSCAN23, ZSCAN31, ZSCAN9, ZXDC, ZYX, ZZZ3

Column: pone.0300740.s003.xlsx-S7_Table-S7_Table_1582_unique_pleiotropic_genes_identified_in_T2D-associated_groups
Genes (1517): A4GNT, AARS2, ABCB1, ABCB6, ABCC2, ABCC8, ABHD18, ACAA2, ACACB, ACOT1, ACOXL, ACP1, ACP2, ACP6, ACSF3, ACTN2, ACY3, ADAM21, ADAMTS6, ADAMTS7, ADAT1, ADCK1, ADCY1, ADCY6, ADCYAP1R1, ADGRB3, ADGRL2, ADGRL4, ADGRV1, ADHFE1, ADM, AFF1, AFG2A, AGBL2, AGMO, AGR2, AGR3, AIP, AK5, AKAP10, AKAP19, AKIP1, AKIRIN2, AKR1A1, ALCAM, ALDH1L1, ALDH8A1, ALK, ALKAL2, ALKBH1, ALS2CL, AMPD3, ANGEL2, ANGPTL1, ANK2, ANKAR, ANKRD13D, ANKRD27, ANKRD30B, ANKRD44, ANKZF1, ANO2, ANXA11, ANXA4, AP4E1, AP4M1, AP5B1, APC, APLP2, APOBEC4, APOD, ARF3, ARF5, ARHGAP24, ARHGAP26, ARHGAP42, ARHGEF15, ARHGEF35, ARID3B, ARL6IP1, ARL6IP5, ARLN, ARMC10, ARMC2, ARPC5, ARSJ, ASAH2, ASAH2B, ASCL5, ASL, ASNSD1, ASPRV1, ATF1, ATF6, ATG9A, ATL2, ATP1B1, ATP2B1, ATP5F1E, ATP5PD, ATP5PO, ATXN7, ATXN7L3B, AXIN2, B3GALNT1, B3GALT1, B3GALT2, B3GAT2, B3GNT4, B3GNT7, B4GALT1, BACE1, BAG2, BAZ2B, BBS4, BBS9, BCAR3, BCAS3, BCAS4, BEND6, BLTP3A, BNC1, BOLL, BRINP3, BTAF1, BTBD1, C15orf40, C1QL4, C1QTNF4, C1QTNF9, C1orf50, C2CD2L, C2CD4D, C2orf42, C3orf70, C4BPB, C4orf36, C4orf54, C6orf141, C6orf163, CACNA1E, CACNA1S, CACNB1, CACNB3, CADM2, CALB1, CALHM6, CAMK2D, CAMKMT, CAMTA1, CAP2, CARMIL1, CARS2, CAST, CATSPER4, CAV3, CBL, CBX3, CCDC122, CCDC169, CCDC169-SOHLH2, CCDC17, CCDC28B, CCDC30, CCDC33, CCDC68, CCDC73, CCIN, CCM2, CCN3, CCNA1, CCNL1, CCNO, CCR2, CCR6, CCT2, CD109, CD244, CD302, CD34, CD46, CD52, CD55, CD83, CDC20B, CDC73, CDCA7, CDH12, CDH15, CDH18, CDH8, CDK10, CDK12, CDK20, CDKN1A, CDS1, CELF1, CELF3, CENATAC, CENPK, CENPQ, CENPS, CEP164, CEP19, CEP250, CEP295, CEP43, CEP57, CEP70, CEP85, CERS5, CFAP210, CFAP44, CFAP61, CFAP69, CFHR1, CFHR2, CFHR3, CFHR4, CHD6, CHL1, CHMP4C, CHRNA3, CHRNA5, CHRNB4, CHST9, CIMIP5, CIRSR, CLDN10, CLDN12, CLDN23, CLEC11A, CLGN, CLIP1, CLIP2, CLN8, CLTC, CMPK1, CNBD2, CNGA1, CNGB3, CNKSR1, CNKSR3, CNNM1, CNPY4, CNTLN, CNTN2, CNTN3, CNTN4, CNTN5, CNTN6, CNTNAP2, COA5, COBLL1, COL28A1, COL4A1, COL4A2, COQ10B, COQ7, CORIN, CORO1B, COX14, COX15, COX6A2, CPEB3, CPED1, CPNE1, CPNE4, CPNE5, CPOX, CRACD, CRB1, CRCP, CREB1, CREB3L4, CRIM1, CRPPA, CRTAM, CRTC2, CRYBA1, CRYBG1, CRYBG2, CRYZ, CSMD1, CSMD2, CSMD3, CSNK1G3, CSRNP3, CST6, CTNNA3, CTNNB1, CTNND2, CTSH, CTSW, CUL4A, CUTC, CUX1, CWF19L1, CX3CR1, CYB5R2, CYB5R4, DACT1, DAZL, DBF4, DBN1, DCAF4, DCDC1, DCDC2, DCDC2B, DCLK3, DCP2, DDN, DDX1, DDX10, DDX11, DECR1, DENND1B, DENND4B, DENND5B, DEPDC5, DET1, DFFA, DGKB, DHRS2, DHX29, DHX40, DHX9, DIABLO, DIP2B, DISC1, DLC1, DLEC1, DLG5, DMAP1, DMPK, DMWD, DNAAF4, DNAH14, DNAH17, DNAH6, DNAJB2, DNAJC22, DNAJC24, DNAJC3, DNAJC5B, DNTTIP2, DOCK8, DOK3, DOP1A, DPF3, DPP3, DPP6, DPY19L3, DRC2, DRC5, DSE, DSTYK, DTWD1, DYDC2, DYM, DYNLT1, DYTN, EBF1, ECT2, EDEM2, EDEM3, EDNRA, EEPD1, EFEMP1, EFHB, EFL1, EGLN1, EHHADH, EIF1AD, EIF3E, EIF3F, EIF3I, EIF3K, EIF3M, EIF4G3, EIF5B, ELFN1, ELP4, EMB, EME2, EMID1, EMILIN3, EN1, ENAH, ENKUR, ENOX1, ENPP1, ENTPD4, ENTPD7, EOGT, EPB41L4A, EPHB1, EPM2A, ERBB4, ERBIN, ERC1, ERGIC3, ERI1, ERI3, ERMAP, ERO1A, ERV3-1, ESRP1, ESYT3, ETFBKMT, ETFDH, EXOC2, EXOC8, EXT2, EYS, F10, FA2H, FABP2, FAHD1, FAIM, FAM110C, FAM110D, FAM135B, FAM167B, FAM180B, FAM181B, FAM185A, FAM228A, FAM228B, FAM76B, FANCE, FARS2, FARSB, FASTKD1, FASTKD4, FAT2, FAT4, FBN2, FBXL13, FBXL20, FBXL22, FBXO10, FBXO16, FBXO30, FGA, FGB, FGD6, FGF1, FGF12, FGF2, FGFR4, FGG, FGR, FHL3, FHL5, FIBCD1, FIBP, FIP1L1, FKBP11, FKBP1B, FKBP6, FMNL3, FNBP4, FOXA3, FOXD2, FOXE3, FOXN4, FPGT, FPR2, FRAS1, FREM1, FREM3, FRK, FRMD4B, FRMPD1, FRS2, FRS3, FSBP, FSCN3, FTCDNL1, FUBP1, FZD7, FZD9, GABRB2, GABRG2, GADD45A, GAL3ST4, GALC, GALK2, GALNT10, GALNT16, GALNT17, GALNT3, GAS1, GATAD2A, GCC1, GCC2, GCLM, GDNF, GFM1, GJB7, GLB1L, GLIS1, GLRX2, GMCL1, GNAL, GNB1L, GNG4, GNPAT, GNPDA2, GOLGA4, GOLGA6B, GOLGA6L9, GOLM1, GORASP2, GOSR2, GPBP1L1, GPC2, GPC6, GPHRB, GPR137C, GPR155, GPR37, GPR83, GPX8, GRAMD2A, GRB2, GRID1, GRID2, GRIK2, GRK6, GRK7, GRM1, GRM3, GRM8, GSDMA, GSDMB, GSTP1, GTPBP10, GUF1, GULP1, GUSB, GYPB, GYPE, GZMA, HADH, HAGH, HAX1, HDAC1, HDGFL3, HDHD2, HEATR1, HEPHL1, HERC1, HEXA, HID1, HIF1AN, HMBS, HMGCLL1, HMGN3, HMGN4, HNRNPH1, HNRNPLL, HOMER2, HP1BP3, HPCAL4, HPS5, HPSE2, HRH4, HS2ST1, HS3ST6, HS6ST3, HSD17B13, HSPA12A, HSPA4L, HSPA8, HTATIP2, HYKK, IFRD1, IFT140, IFTAP, IGFALS, IGFL4, IL15, IL20RB, ILRUN, IMMP1L, IMP4, IMPACT, INPP4A, INPP4B, INTU, IQCC, IQUB, IREB2, ISG20, ISM1, ISOC1, ITGA6, ITGAD, ITGB6, ITLN1, ITLN2, ITM2B, ITPA, ITSN1, ITSN2, JAK2, JPT2, KARS1, KAT2B, KAT5, KATNAL2, KCNAB1, KCND2, KCNE4, KCNH1, KCNH3, KCNH7, KCNJ11, KCNJ2, KCNJ3, KCNJ6, KCNT2, KCTD10, KCTD7, KCTD8, KHDRBS2, KIAA0040, KIAA0319L, KIAA1586, KIAA2012, KIDINS220, KIF16B, KIF17, KIF1B, KIF9, KIRREL1, KIRREL3, KLF17, KLHL25, KLHL27, KLHL31, KLHL32, KLHL8, KLK4, KPNA5, KPNA6, KRABD2, KRABD5, KTN1, LACC1, LAMA2, LAMC1, LAMC2, LAMTOR4, LARP1B, LARP7, LAT2, LBR, LCK, LDB3, LDHC, LEF1, LEMD3, LGALS8, LGALS9B, LHFPL2, LHFPL3, LHX8, LIMA1, LIMD1, LIMK1, LIMS1, LIMS2, LINGO1, LINGO2, LINGO4, LIPG, LMBRD2, LMO4, LNX1, LORICRIN, LOXL2, LPA, LPAR3, LPIN3, LRAT, LRATD1, LRCH1, LRFN2, LRP11, LRP12, LRRC1, LRRC17, LRRC4, LRRC43, LRRC7, LRRC8B, LRRC8C, LRRFIP2, LRRIQ3, LRRK2, LRRTM4, LSAMP, LTAP1, LTBP1, LTBP3, LTV1, LY75, LY75-CD302, LYPD6B, LYRM4, MAB21L3, MACF1, MACROD2, MAD1L1, MADD, MAGI1, MAGI2, MAL2, MAN1A2, MAP2, MAP3K11, MAP3K13, MAP3K20, MAPK4, MAPKAP1, MARCHF3, MARCHF5, MARCHF7, MARS2, MASP2, MAST2, MAST4, MCAM, MCC, MCIDAS, MCM7, MCRS1, MDH1, MDH1B, MDH2, ME1, MED1, MED24, MEGF10, MEGF11, MEIOB, MEPCE, METTL14, METTL5, MFAP3, MFHAS1, MFSD1, MFSD2B, MFSD8, MGAT4C, MIA2, MIOS, MIS18BP1, MLF1, MLH1, MLIP, MLXIPL, MMAB, MMUT, MOBP, MORC1, MPHOSPH8, MPP7, MRAS, MRM2, MROH7, MRPL39, MRPL9, MRPS14, MRPS22, MRPS34, MRPS6, MRPS9, MS4A12, MSC, MSH4, MSRA, MSRB3, MT1E, MT1M, MTBP, MTCH2, MTFR1, MTREX, MTRFR, MTTP, MUC20, MUC4, MVK, MXD1, MYH13, MYH7B, MYL12A, MYL12B, MYL5, MYO18A, MYO1G, MYO1H, MYO5B, MYO9A, MYOM1, MYOZ2, NACAD, NADK2, NAPEPLD, NASP, NAXD, NBEAL2, NBN, NCALD, NCDN, NCEH1, NCK1, NCKAP5, NCR3LG1, NDUFA5, NDUFV1, NEDD4, NENF, NEUROD2, NEUROG2, NEXN, NFE2L3, NFS1, NFX1, NFXL1, NHERF4, NIPAL1, NIPBL, NKX2-6, NKX3-1, NLN, NMD3, NME9, NPAS3, NPAT, NPL, NPR2, NR2C1, NRDE2, NRIP1, NRROS, NRXN1, NRXN3, NSMCE1, NSMCE2, NSUN5, NUBP2, NUCB2, NUCLEOLIN, NUDT1, NUDT19, NUDT6, NUDT8, NUFIP2, NUP210L, NUP35, NUP43, NUTM2B, NXNL2, NXPE2, NXPE4, NYAP1, OBP2B, ODAM, ODF4, ODR4, OLFM3, OLFML2B, OPN4, OR14I1, OR1I1, OR2B11, OR2T10, OR2T2, OR2T3, OR5P2, OR7D2, ORC3, ORMDL1, OSBPL11, OSBPL1A, OSBPL3, OSCP1, OTOP3, OTUD6B, OTX1, OVCH1, OVOL1, OXTR, P3H1, PACC1, PAFAH1B2, PANX1, PAPLN, PAPOLG, PAPPA, PARD3B, PARP1, PARP11, PARP4, PARP6, PARP8, PATZ1, PAWR, PBX3, PC, PCCB, PCDH15, PCID2, PCNX3, PCSK7, PDC, PDCD5, PDCD6IP, PDE11A, PDE1A, PDE5A, PDE7A, PDE7B, PDGFC, PDHA2, PDK1, PDX1, PDZK1IP1, PDZRN3, PEAK1, PEX14, PEX26, PGAP3, PGD, PGM3, PGRMC2, PHACTR1, PHACTR3, PHF14, PHF20, PHOSPHO2, PIBF1, PIGK, PIGX, PIK3C2A, PIK3CB, PIK3R3, PILRA, PILRB, PINX1, PITPNM2, PKD2L1, PKHD1, PKM, PLA2G5, PLAC9, PLCE1, PLCL1, PLD1, PLPP1, PLPPR1, PLPPR5, PLXNA4, PMS1, PNMT, PNOC, POFUT3, POLR1E, POLR2J, POLR2J2, POLR3G, POM121, POMZP3, PON1, PON2, POR, POSTN, POU6F1, PPARGC1A, PPARGC1B, PPFIBP2, PPID, PPIE, PPIH, PPM1L, PPP1CB, PPP1R12B, PPP1R2, PPP1R3B, PPP1R3C, PPP1R9A, PPP2R5A, PPWD1, PRCP, PRDM11, PRDM2, PRELID2, PRELID3B, PREPL, PRKCB, PROCA1, PROZ, PRPF40A, PRPF40B, PRPH, PRR14L, PRR16, PRR23C, PRR7, PRRX2, PRTFDC1, PRXL2A, PSEN1, PSMA4, PSMB2, PSMC3, PSMC6, PSMD6, PSTPIP1, PTER, PTP4A2, PTPMT1, PTPN13, PTPN18, PTPRD, PTPRJ, PTPRK, PTPRN, PTRH2, PTX3, PUS10, PVRIG, QRSL1, R3HCC1, RAB13, RAB23, RAB2A, RAB39A, RAB44, RAB6C, RABGAP1L, RABGEF1, RACGAP1, RAD18, RAD54B, RAET1E, RAET1G, RAG1, RAG2, RALGAPA2, RALGPS2, RANBP2, RANBP3L, RAP1GDS1, RAPGEF1, RAPGEF4, RAPSN, RARRES1, RARS2, RASA1, RASA2, RASA4, RASA4B, RASEF, RASSF8, RASSF9, RBBP5, RBFOX1, RBM12, RBM39, RBPJ, RCAN2, REEP5, REL, RELA, RELCH, RESP18, RFC2, RFTN2, RFX3, RGL1, RGMB, RGPD4, RHBDD2, RIMKLA, RIPPLY2, RNASEH2C, RNF150, RNF220, RNF26, RNF7, RO60, ROBO2, ROCK2, ROPN1B, RORC, RPA2, RPL27A, RPL9, RPN1, RPRML, RPS10, RPS24, RPS27L, RPS6KA5, RPS6KB2, RPSA, RRM2, RSPO2, RSRC1, RTL10, RTN4IP1, RTP4, RUFY1, RUNDC3B, RUSF1, RWDD2A, RXFP2, RYR2, S100A13, S100A14, S100A16, SACK1B, SACM1L, SATB2, SBF2, SC5D, SCAI, SCAND1, SCCPDH, SCD, SCGN, SCN2A, SCN8A, SCOC, SCRN1, SCRN3, SCUBE2, SDC2, SDK1, SEC24B, SEC24D, SEC31B, SECISBP2L, SEL1L2, SELENOF, SELENOT, SELPLG, SEMA3A, SENP8, SERAC1, SERP1, SETD2, SETD7, SETMAR, SF3B1, SF3B6, SFTPD, SGCE, SGCZ, SGMS1, SGTB, SH3BGRL3, SH3GLB1, SH3TC2, SH3YL1, SHANK1, SHB, SHC4, SHCBP1L, SHISA9, SHLD3, SHOX2, SIDT1, SIDT2, SIK3, SIPA1, SIPA1L2, SIPA1L3, SIX5, SKA1, SKP2, SLC22A14, SLC22A15, SLC22A2, SLC22A3, SLC22A31, SLC24A1, SLC24A3, SLC25A28, SLC25A31, SLC25A37, SLC25A38, SLC25A40, SLC25A45, SLC25A46, SLC25A51, SLC27A6, SLC2A13, SLC35A1, SLC35F2, SLC35G2, SLC36A1, SLC36A2, SLC38A11, SLC39A1, SLC39A13, SLC41A3, SLC44A1, SLC44A5, SLC47A1, SLC4A4, SLC51B, SLC66A3, SLC8A1, SLCO4C1, SLIT2, SLIT3, SLITRK1, SLITRK6, SMAD1, SMG1, SMG7, SMIM30, SMIM8, SMOX, SMPD4, SMYD3, SND1, SNRNP27, SNRPC, SNW1, SNX10, SNX16, SNX18, SNX27, SNX32, SNX7, SOHLH2, SORCS1, SPACDR, SPART, SPATA16, SPATS2, SPATS2L, SPDYE2, SPDYE3, SPECC1, SPICE1, SPOCK1, SPOPL, SPRTN, SQLE, SREK1IP1, SRP19, SRRM3, SSB, SSBP3, SSC4D, SSPN, ST18, ST3GAL6, ST6GAL2, STAC2, STAG3, STARD3, STEAP1, STEAP2, STIL, STK16, STK33, STK39, STPG2, STUM, STXBP6, STYXL1, SUB1, SUCLA2, SUCLG2, SUMF1, SUMO4, SVBP, SVEP1, SYCP1, SYDE1, SYMPK, SYNE1, SYNJ2, SYNPO2, SYT13, SYTL1, TAB2, TAF11, TAF1D, TAF4B, TAF6, TAFA4, TAGLN, TAL1, TANC2, TASP1, TBL2, TBX1, TBX10, TBX2, TCERG1L, TCF12, TCF7L2, TDRD12, TDRD5, TDRD6, TDRKH, TENM2, TERF2IP, TFAP2E, TFEB, TGFBR2, TGFBR3, THNSL1, THOC7, TIGIT, TIMCC, TIPARP, TLK1, TLL1, TM6SF1, TMBIM6, TMC7, TMCC3, TMED5, TMEM106B, TMEM117, TMEM119, TMEM131, TMEM132E, TMEM151B, TMEM158, TMEM161B, TMEM174, TMEM202, TMEM229A, TMEM231, TMEM232, TMEM234, TMEM273, TMEM39B, TMEM69, TMEM81, TMEM8B, TMEM9, TMF1, TMPRSS12, TMT1A, TMTC1, TNFAIP6, TNIP1, TNKS2, TNN, TNNI3K, TOGARAM2, TOX, TP53I3, TPK1, TPM3, TPST1, TRAK1, TRANK1, TRAPPC13, TRIM23, TRIM4, TRIM50, TRIM55, TRIM66, TRMT10A, TRMT10B, TRNP1, TRPC4, TRPC7, TRPM3, TSC22D4, TSLIG3B, TSPAN1, TSPAN12, TSPAN13, TSPAN3, TSPAN5, TSPYL4, TSSK3, TTC22, TTC4, TTI2, TUBA1C, TUBA3E, TUBA4A, TUBB1, TULP4, TXK, TXLNA, TXNDC16, TXNRD2, TYRP1, TYW1, UBAP2, UBAP2L, UBE2E3, UBE2K, UBE2R2, UBE3B, UBE3D, UBXN11, UCHL5, UFL1, UGGT2, UGP2, ULK2, ULK4, UNC50, UNC93A, UNC93B1, UNG, UPK3BL1, USH2A, USP25, USP38, USP53, VASH2, VEPH1, VEZT, VGLL2, VIRMA, VKORC1L1, VMA22, VMP1, VPS13D, VPS33A, VPS8, VPS9D1, VWDE, WAPL, WASF2, WASHC5, WDFY3, WDPCP, WDR43, WDR49, WDR70, WDR72, WDR87, WDTC1, WHRN, WIF1, WNT1, WNT10B, WNT5B, WNT8B, WSCD1, WWOX, WWTR1, XIRP2, XPO6, XYLB, YIPF7, YTHDC2, ZBBX, ZBTB10, ZBTB18, ZC2HC1B, ZCWPW1, ZFP30, ZFYVE1, ZGRF1, ZHX3, ZMYND12, ZNF107, ZNF138, ZNF230, ZNF248, ZNF25, ZNF267, ZNF273, ZNF280D, ZNF287, ZNF292, ZNF32, ZNF33A, ZNF345, ZNF37A, ZNF395, ZNF451, ZNF485, ZNF507, ZNF540, ZNF571, ZNF573, ZNF585B, ZNF607, ZNF624, ZNF679, ZNF683, ZNF732, ZNF736, ZNF778, ZNF793, ZNF92, ZNG1A, ZNHIT6, ZP3, ZSCAN21, ZWINT, ZXDC, ZYX, ZZZ3
